Paper: PMC12781400
Gene lists read by software from the paper's tables and supplementary files (Rummagene). Names were converted to human gene symbols, whatever the organism studied; row order is not kept.

Column: 13578_2025_Article_1512.nxml-Table_1-Enzyme
Genes (20): ITCH MARCHF5 MARCHF8 NLK OGT OTUD3 OTUD4 PIAS3 PPM1A PRMT7 PRMT9 RNF115 RNF135 RNF34 SENP1 SIRT5 SYVN1 TRIM31 USP10 ZDHHC4

Column: 13578_2025_Article_1512.nxml-Table_2-Interaction_protein
Genes (23): ALDH1B1 C1QBP DHX58 HFE HSPA8 LRPPRC NLRP11 NLRX1 PCBP1 PCBP2 PGAM5 PTK2 SMIM30 STING1 STK26 TANK TOMM70 TRADD TRAF3IP3 TRIM14 USP18 WDR5 WDR77
